Source: Rummagene, which extracts columns of genes from supplementary tables. Genes are given as human symbols even where the study used another organism, and not in the table's order.

Genes (527): OPLAH FOLR3 EYA4 ARMH3 PRB2 LRTM2 DNMT3A PLXNB2 OFD1 SULT1B1 BRIP1 C6orf89 N4BP2L1 RPTOR SLITRK1 OAF EXTL1 KHDRBS3 RBFOX2 BRF1 GJB2 CCER1 AGAP5 DLX5 DNAH6 TNRC6A CSAD KDM6B SLC5A3 ZNF254 C6 ZNF728 ANKRD45 TMEM174 CEP170 PDE3B TM9SF4 ZNF280D OR8B4 CCDC157 MAGEC1 OBSCN ABCC3 CEP290 EPS15 SF1 USHBP1 PRELP HPDL RBM12 ARMCX4 CDH8 ZNF273 PCDH15 SPAG16 ZNF253 MSTO1 TMEM74 ZNF845 LRP1B SVIL DLG2 KMT2C DOCK2 APC2 OR4D6 SHROOM1 PPM1N PRB3 HIP1R NEFH HCAR3 ENTREP2 ESRRG KRT38 ADAMTS20 HYCC2 PEX14 UQCC1 LGALS9 LRRK2 IGLL1 NBPF1 CSNK1E PTPN6 PODXL2 TGFBR2 KDR SLC39A12 DSP OR8H3 ATG2A ZAN MTUS2 A2ML1 ERVV-1 CTBP2 VAV2 STRIP2 PLCE1 CYP4B1 NBAS COL12A1 EVI2A SLC46A3 PLEKHA6 DOP1B ADGRL1 TMEM232 RFX3 CD80 FCGBP CDC42BPB PPEF1 ABCC12 ZNF865 ASTN1 PARP4 PRKN CFAP47 TEP1 DCAF12 DLGAP1 AVPI1 CALHM3 PCSK6 NOP2 EYS MAFG EPHA4 OR10AG1 GRIN2B FGF6 FCRL2 MAFB CPS1 WDR87 WWC2 PREX1 TTBK1 ANO3 FGD2 KMT2B MYCBP2 FN1 PCDHA10 TLN2 IPPK HLA-B MUC4 MED23 IMPG2 ZFP14 PDZRN3 ZAP70 VSTM2B CAMTA1 SLC30A9 PPP1R26 NDE1 KIF4B CLCN5 XKR4 SKAP1 TMEM184C FBLN1 SEZ6L ZNF404 GABRA6 TINAG HMCN1 RPGRIP1L RIMS2 ZNF600 HSPBAP1 TUT4 DISP3 GABRR1 CDKN2A ZNF419 RIPOR3 TBR1 GSPT1 FRY ZNF398 CTTNBP2 MARS2 SLC61A1 IGHMBP2 ZNF844 LRBA MDFIC TAF1D FLG2 ROS1 SRSF6 ANKRD17 TP53 OPN1LW TRMT6 GOLGB1 NOTCH1 GOLGA2 ENPEP CYFIP2 GPLD1 KRT83 ZNF160 AK5 TSLIG3A DNAI1 DOC2A BAZ1B AADAC SLC22A9 CROCC CYP21A2 ZNF438 LTF CSMD2 PTPN9 HAND2 CD300E POMK ALDH1A3 HS3ST3B1 ARHGAP24 LILRB2 PWP2 KCNV2 JMJD8 NALF1 ARK2C GTF2F1 LGI4 TTC24 GRIN2C P3H3 HDGFL2 FNDC1 HECW2 IRAK1BP1 PLEKHG2 RGS5 PCMTD1 AFF3 TRMT10B PALM PCDH11X ENPP4 OR2AG2 DUS1L DST NDST4 TFAP2E SMC1A PTPRN H3-5 SOX17 TRIM13 C5 C2CD3 SAMD9L ACSM1 GRIN3A SATB2 FSD1 CERCAM DPEP1 LRRC37A3 ATP11A EPO FRG1 MUC20 MXRA5 MYH1 KMT5A COLEC12 WASL MUC5B STK40 CNOT4 TUBA3D COL6A6 ABHD17C QRICH2 COG6 EEF1AKMT2 CNPPD1 TNC NUP107 ENTPD1 ZXDB THOC2 KRTAP4-5 MED12L DNAH5 ITGAL KDM5B GPRASP3 TCP11L1 ESPL1 ZNF717 USP30 RDH8 SETDB1 PADI2 ABR GRPR AKR1B10 LRP5 ZNF804B SERTM1 DNHD1 STAP2 SH3PXD2A TRIM21 CRNN TNK2 LRRC8C DNAH17 NBPF10 DNM2 PCLO UTS2R GLRA1 CYP4F2 SGK2 KLRB1 RTTN FRG2B MPDZ S1PR1 CPNE7 BICD1 RETSAT CLGN BRCA2 BTRC TG DPP6 MAPT NPC1 KRTAP9-6 MATCAP2 TRIL CFAP61 PUS1 FEM1C TBXT MOGAT1 ABCC10 TENM4 LRTM3 MUC16 APBB1IP POLG CCDC154 PCDHB10 OR2Y1 OR8D1 ZNF283 IL16 FLT4 PLEKHM1 PGM5 ERICH6B HS3ST4 CD163 ADGRV1 OR4D11 HERC1 ELMO1 ANKRD24 ESRRA ALOXE3 CACNA1A IGDCC3 FUT7 GFRA4 ADAM21 ZNF574 AMPD3 ANK1 ABCC1 AMDHD1 OPRM1 CD1E SIAE PTH2R CES1 ZNF43 HSDL1 DPYS RASA1 SYNM KIAA1549L AMPH FREM3 CLEC4C ZFR IGBP1 AP5M1 CLEC4M AHNAK AHNAK2 RHBDF1 DNAH14 STAB1 GPR158 PLIN4 TAPBPL GOLGA6L22 GALNT14 MUC12 SLC49A3 ARAP2 PGBD1 FLG ABCB11 MICU3 SH3GLB2 ABCC9 USP32 VN1R1 ADAM12 SBK2 PIK3CA CNTNAP5 SASS6 ADAMTS7 MTBP ADAMTS1 ZNFX1 EHD4 RSPO2 KRTAP16-1 SNAP91 PIK3CB MAPK7 CDR2 FBXO4 PNPLA6 OR6C1 SCN5A MUC19 KALRN MKNK1 MAP3K10 CDH23 SAMSN1 MAP1S HEBP2 PPFIA4 MYT1 OR4Q3 CEP131 DYNC2H1 WDR20 LRRTM4 PRSS36 DIPK1B ATAD2B C20orf203 SCN1A LZTR1 KIF25 MVP SLC35G5 OGN CALN1 ECPAS SHLD1 NXPH1 SVEP1 CCDC136 TJP3 HTR3C PCDH9 ZNF292 MED30 NF1 SLIT3 DMBT1 UBE2E3 NECAB1 OR4M2 MMP25 UBAC2 IFITM3 MYO1G WIZ HAUS8 DCDC1 LBX2 KCNIP3 GRB10 ARFGEF3 TPCN1 DHCR7 PSG11 VCX HAPLN4 NUMA1 MED13L TENM2 TPPP IKBKB ITGA10 TUBB8 DNAH3 MME PRRG3 OR2M3 CHST4 RHPN2 ADGRE1 IGSF1 TMEM63C KRTAP4-11 AKT1 PRDM12 AGAP1 CEP250 EEA1 CACNA1H SLC10A5
Column: CAM4-8-701-s012.xlsx-Table_S11-Unnamed_2
Caption: studies on head and neck carcinomas from the general population (Figure 4A and Table **S11**)  Click here for additional data file

Paper: PMC6382727
